Source: Rummagene, which extracts columns of genes from supplementary tables. Genes are given as human symbols even where the study used another organism, and not in the table's order.

Genes (5): TECTA, OTOGL, OTOG, ZNF91, ARMC9
Column: 42003_2024_Article_6603.nxml-Table_2-Gene

Genes (7): OTOGL, OTOP1, TECTA, DROSHA, OTOG, ARMC9, ZNF91
Column: 42003_2024_6603_MOESM1_ESM.pdf-5-Unnamed_1; 42003_2024_6603_MOESM2_ESM.pdf-2-Unnamed_1

Genes (5): OTOGL, ZNF91, OTOP1, TECTA, ARMC9
Column: 42003_2024_6603_MOESM1_ESM.pdf-6-Gene

Genes (6): TECTA, OTOGL, ZNF91, DROSHA, OTOP1, ARMC9
Column: 42003_2024_6603_MOESM1_ESM.pdf-7-Gene

Genes (5): ZNF91, OTOGL, TECTA, TMEM128, C2orf72
Column: 42003_2024_6603_MOESM4_ESM.xlsx-eqtl-gene; 42003_2024_6603_MOESM4_ESM.xlsx-eqtl-symbol

Paper: PMC11341872
